Paper: PMC12504680
Source: Rummagene, which extracts columns of genes from supplementary tables. Genes are given as human symbols even where the study used another organism, and not in the table's order.

Column: 41598_2025_Article_16359.nxml-Table_4-Sample_ID; 41598_2025_Article_16359.nxml-Table_7-Sample_ID
Genes (11): C4A, C5, PLAC8, BBS9, C7, C3, SUPT20H, C6, C2, C9, C12orf57
